Source: Rummagene, which extracts columns of genes from supplementary tables. Genes are given as human symbols even where the study used another organism, and not in the table's order.

Genes (257): A4GNT, ABCA2, ACER2, ADCYAP1R1, ALG1, ALG10, ALG10B, ALG11, ALG12, ALG14, ALG2, ALG3, ALG5, ALG6, ALG8, ALG9, APP, ARFGEF1, ARL6IP1, ARSB, ASPNAT, B3GALNT2, B3GALT1, B3GALT2, B3GLCT, B3GNT2, B3GNT3, B3GNT4, B3GNT5, B3GNT6, B3GNT7, B3GNT8, B4GALNT2, B4GALT1, B4GALT5, B4GALT7, B4GAT1, BAIAP2, BET1, BET1L, BGLAP, C1GALT1, C1GALT1C1, C1GALT1C1L, CA4, CANX, CCDC47, CDKAL1, CHP1, CHST4, CKAP4, CRPPA, CYBB, DAD1, DDOST, DERL3, DHDDS, DOLK, DOLPP1, DPAGT1, DPM1, DPM2, DPM3, DPY19L1, DPY19L2, DPY19L3, DPY19L4, EDN1, ENTPD5, EOGT, EPHA5, EXT2, F12, FKRP, FKTN, FUT3, FUT4, FUT5, FUT6, FUT7, FUT8, FUT9, GAL3ST1, GALNT1, GALNT10, GALNT11, GALNT12, GALNT13, GALNT14, GALNT15, GALNT16, GALNT18, GALNT2, GALNT3, GALNT4, GALNT5, GALNT6, GALNT7, GALNT8, GALNT9, GALNTL6, GCC1, GCNT1, GCNT3, GCNT4, GFPT1, GFPT2, GLUL, GOLGA2, GORASP1, GXYLT1, GXYLT2, HCRT, HGFAC, HID1, HM13, HTR5A, IL15, KCNJ2, KRTCAP2, LARGE1, LARGE2, LIN28A, LRAT, LRPAP1, MACO1, MAGT1, MAN1A1, MAN1A2, MAN1C1, MAN2A2, MAN2B1, MAN2C1, MGAT1, MGAT2, MGAT3, MGAT4A, MGAT4B, MGAT4C, MGAT4D, MGAT5, MGAT5B, MLEC, MOGS, MPDU1, MPZ, MT3, MTTP, MYOC, NCF1, NUDT14, NUS1, OGA, OGT, OST4, OSTC, P2RX3, PCSK1, PCSK9, PGM3, PI4KB, PKM, PLOD1, PLOD2, PLOD3, PMM1, PMM2, POFUT1, POFUT2, POGLUT1, POGLUT2, POGLUT3, POMGNT1, POMGNT2, POMK, POMT1, POMT2, PSEN1, PTGDS, RAB14, RAMP1, RANGRF, RFT1, RP9, RPL18, RPL27, RPL4, RPL6, RPN1, RPN2, RPS21, RPS23, RPS26, RPS28, RPS29, RXYLT1, SCGB1A1, SEC61A1, SEC61A2, SEC61B, SEC61G, SEC62, SEC63, SFTPA1, SFTPA2, SFTPD, SGMS1, SLC35C1, SLC35H1, SLC39A8, SLC51B, SLC7A11, SPPL3, SRD5A3, SRP9, SRPRB, SSR4, ST3GAL1, ST3GAL2, ST3GAL3, ST3GAL4, ST6GAL1, ST6GALNAC2, ST6GALNAC4, ST8SIA4, ST8SIA6, STAU1, STT3A, STT3B, STX17, SUCO, SYNE3, TET1, TET2, TET3, TMCC1, TMEM165, TMEM258, TMEM59, TMEM97, TMTC1, TMTC2, TMTC3, TMTC4, TP63, TRAK1, TUSC3, UBA1, UBE2J1, UGGT1, UGGT2, VEGFB, XXYLT1, YIPF1, YIPF2, YIPF6, ZC3H12A
Column: 13568_2025_1870_MOESM1_ESM.xlsx-Sheet1-Supplementary_Table_S1_TS1_Glycosyltransferase-related_genes

Genes (10): B4GALT5, C1GALT1, CA4, CYBB, GCNT1, IL15, KCNJ2, PLOD2, PTGDS, TMEM165
Column: 13568_2025_1870_MOESM2_ESM.xlsx-DE_GT_genelist-Supplementary_Table_S2_TS2_10_differentially_expressed_GTRGs_DEGTRGs

Genes (1385): ABCA1, ABCA13, ABCB1, ABCD1, ABCG4, ABHD14A, ABHD2, ACACB, ACKR1, ACKR3, ACOT4, ACOT9, ACP4, ACSL1, ACSL3, ACSS3, ACTA2, ADAP2, ADCY10, ADCY3, ADGRE2, ADGRL1, ADM, ADRA2B, AEBP1, AFF1, AGAP1, AGAP4, AGMAT, AGPAT3, AGTRAP, AHI1, AIM2, AKT1, ALDH1A1, ALKBH8, ALOX15, ALPK1, ALPL, ANGPT1, ANKDD1A, ANKRD20A1, ANKRD22, ANKRD23, ANKRD33, ANKRD34B, ANKRD55, ANO10, ANP32A, ANPEP, ANXA2, ANXA3, ANXA4, AOC3, APBA2, APOBR, APOL1, APOL6, AQP3, ARAP2, ARG1, ARG2, ARHGAP10, ARHGAP18, ARHGAP26, ARHGEF10L, ARK2C, ARL11, ARL6IP4, ARLN, ARMC5, ART4, ASGR1, ASGR2, ASPHD2, ASPM, ASPRV1, ATF5, ATP1A3, ATP5MK, ATP6V0E2, AVEN, AVIL, AVL9, AXIN2, AZU1, B3GLCT, B3GNT5, B3GNT8, B4GALNT4, B4GALT5, BAIAP2L2, BAK1, BAMBI, BATF2, BAZ2A, BCAS4, BCAT1, BCL10, BCL11B, BCL2A1, BCL3, BCL6, BEND7, BEST1, BEX1, BEX2, BEX3, BMX, BOK, BPI, BRSK1, BSPH1, BST1, BST2, BTN2A1, BTN3A1, C12orf57, C14orf132, C16orf86, C17orf78, C19orf47, C1GALT1, C1QA, C1QB, C1QC, C2, C2orf15, C3AR1, C5, C5AR2, C9orf72, CA4, CACNA1E, CACNA1S, CACNA2D3, CALHM6, CAMK2D, CAMK2N1, CAMK4, CAMP, CAMTA1, CAPN11, CAPN6, CARD16, CARD6, CARMIL2, CARNS1, CASP10, CASP4, CASP5, CAV2, CAVIN3, CBR1, CBR3, CBS, CBX8, CC2D1A, CCDC121, CCDC125, CCDC146, CCDC149, CCDC17, CCL2, CCL3L3, CCL4L1, CCL8, CCNA2, CCNB2, CCNJL, CCR1, CCR7, CCRL2, CD151, CD163, CD177, CD248, CD27, CD274, CD28, CD300C, CD320, CD38, CD3E, CD3G, CD40, CD40LG, CD5, CD8A, CD96, CDA, CDC14C, CDC20, CDC42, CDC42EP1, CDC42EP2, CDC42EP3, CDC45, CDCA5, CDH2, CDH20, CDIPT, CDK5RAP2, CDKN1C, CDKN2D, CEACAM1, CEACAM3, CEACAM4, CEACAM6, CEACAM8, CEL, CELA1, CELSR3, CENPK, CENPL, CENPN, CENPW, CEP19, CEP290, CEP43, CEP68, CEP85L, CERT1, CETP, CFAP410, CFAP58, CFAP97, CFB, CFI, CGAS, CHRNB4, CHRNE, CIITA, CIMAP2, CINP, CKAP4, CLC, CLCF1, CLDN23, CLEC12A, CLEC12B, CLEC18C, CLEC1A, CLEC2B, CLEC2L, CLEC4D, CLEC4E, CLEC4G, CLEC5A, CLIC4, CLMB, CLMN, CLYBL, CMPK2, CMTM1, CMTM8, CNEP1R1, CNIH4, CNN3, CNTNAP1, CNTNAP2, COA3, COA6, COCH, COL17A1, COL6A2, COL7A1, COL9A2, CPEB4, CPSF4L, CR1, CR2, CREB5, CRIP2, CRISPLD2, CRYM, CSAD, CSF2RB, CSNK1E, CSRNP1, CST7, CSTA, CTBP2, CTLA4, CTRC, CTRL, CTSF, CTSG, CUX1, CXCL1, CXCL10, CXCL14, CXCL3, CXCR1, CXCR3, CXCR6, CYB561, CYBB, CYP1B1, CYP27A1, CYP2S1, CYP4F22, CYP4F3, CYSLTR1, CYSTM1, DAAM2, DAPP1, DBP, DCAF4, DCLRE1A, DDAH2, DDIAS, DDX19A, DDX51, DDX60, DDX60L, DEFA1, DEFA1B, DEFA3, DEFA4, DENND1A, DENND5B, DGAT2, DHRS12, DHRS13, DHRS3, DHRS9, DHRSX, DHX58, DIRAS2, DISC1, DLG4, DLG5, DLGAP5, DMXL2, DNAAF11, DNAJC1, DNAJC25-GNG10, DNAJC30, DNHD1, DNLZ, DOCK5, DOCK9, DOK3, DOK4, DOT1L, DPP4, DRAM1, DRC2, DRC7, DSC1, DSC2, DSCAM, DTNBP1, DTX3, DUSP3, DUSP8, DYNAP, DYNC1LI1, DYSF, ECE1, ECHDC3, EDAR, EEIG1, EFEMP2, EFHC1, EFHC2, EFR3B, EGF, EGLN1, EGR2, EHD2, EID2, EIF2AK2, ELANE, ELL2, ELMOD3, ELOVL4, EMB, ENPP4, ENTPD1, EPAS1, EPB41L3, EPHA1, EPHA10, EPHA4, EPHB1, EPHB4, EPHB6, EPHX2, EPSTI1, ERI1, ERLIN1, ERV3-1, ETS1, ETV7, EXOC1, EXOC8, F2RL1, F3, F5, FAAH, FADS1, FAIM, FAM162A, FAM178B, FAM184A, FAM209B, FAM20A, FAM241B, FAM3C, FANCG, FAR2, FAS, FBLN5, FBN2, FBXL13, FBXL16, FBXL2, FBXO6, FCER1A, FCER1G, FCGR1A, FCGR2B, FCGR2C, FCGR3B, FCMR, FCRL2, FCRL3, FFAR2, FFAR3, FGF9, FGFBP3, FGFR3, FHDC1, FHIP2A, FHIT, FIGNL2, FLNB, FLOT1, FLT3, FLVCR2, FOLR2, FOLR3, FOSB, FOXC1, FPR2, FRMD3, FRY, FTO, FUT7, FXYD6, FZD1, FZD10, FZD2, GADD45B, GADD45G, GAL3ST4, GALM, GALNT12, GALNT14, GAMT, GASK1B, GATA2, GATA3, GBP1, GBP2, GBP3, GBP4, GBP5, GBP6, GCH1, GCSAM, GDF11, GDPD4, GGACT, GHRL, GK, GK5, GLB1L, GLCCI1, GLT1D1, GM2A, GNB4, GNG10, GNG7, GOLGA8A, GOLIM4, GP6, GPANK1, GPBAR1, GPC5, GPD2, GPHRA, GPR141, GPR155, GPR160, GPR183, GPR19, GPR27, GPR84, GPS1, GRAMD1B, GRAMD1C, GRAMD2B, GRB10, GRIN3A, GRIP2, GRN, GSTM2, GSTM3, GTPBP2, GYG1, GZMK, H2AC17, H2AC18, H2AC19, H2AC20, H2AC21, H2AC7, H2AC8, H2AJ, H2BC11, H2BC18, H2BC21, H2BC5, H3C10, H3C14, H3C4, H3C6, H3C7, H4C14, H4C4, H4C5, H4C8, H6PD, HABP4, HACE1, HAGHL, HAL, HAUS4, HCAR2, HCAR3, HDAC4, HDC, HEBP1, HECW2, HELZ2, HERC2, HERC5, HERC6, HESX1, HFE, HHATL, HIF1A, HK3, HKDC1, HLA-C, HLA-DRB3, HLA-DRB4, HLA-G, HLX, HMOX1, HMOX2, HNMT, HNRNPUL1, HOMER3, HOOK1, HORMAD1, HOXB6, HOXC4, HOXD3, HP, HPCAL4, HPGD, HPSE, HRK, HS3ST3A1, HSF5, HSPA6, HTR1E, HTRA4, HYCC2, ICAM1, ICOS, ID3, IDO1, IER3, IFI16, IFI27, IFI30, IFI35, IFI44, IFI44L, IFI6, IFIH1, IFIT1, IFIT2, IFIT3, IFIT5, IFITM1, IFITM3, IFT56, IFT57, IGF2BP3, IGFBP3, IGFLR1, IGSF6, IGSF9B, IL12RB1, IL15, IL15RA, IL18R1, IL18RAP, IL1B, IL1R1, IL1R2, IL1RAP, IL1RN, IL21R, IL23A, IL27, IL32, IL36G, IL4R, IL7R, IMMP2L, ING1, INPP4B, INPP5E, INSL3, INSL5, INSM1, INTU, IRAG1, IRAK3, IRF2BPL, IRF5, ISG15, ISL2, ISOC2, ITGA2, ITGAX, ITGB3BP, ITM2C, ITPKC, ITPRID2, ITPRIPL2, JAK2, JAKMIP2, KAT5, KAT6B, KATNBL1, KCND1, KCND3, KCNE3, KCNE5, KCNH3, KCNJ15, KCNJ2, KCNJ4, KCNK12, KCNK3, KCNMB1, KCTD12, KCTD14, KIAA0319, KIAA0319L, KIAA1958, KIF1B, KISS1R, KIT, KLF12, KLF3, KLHDC8B, KLHL3, KLRB1, KLRG1, KMT5C, KNCN, KPNA2, KPTN, KREMEN1, KRT72, KRT73, KRTAP19-6, KRTAP4-8, KXD1, KYNU, L1TD1, LACC1, LACTB, LAP3, LARGE1, LATS2, LBH, LBR, LCN2, LDOC1, LEF1, LGALS3BP, LGALS9, LGMN, LHFPL2, LILRA5, LILRB1, LILRB2, LILRB5, LIMA1, LIMK2, LIN7A, LIPN, LMNB1, LMTK2, LOC728743, LOXL3, LPCAT2, LRATD2, LRFN1, LRG1, LRIF1, LRMDA, LRP1, LRP2BP, LRPAP1, LRRK1, LRRK2, LRRN1, LRRN3, LSMEM1, LTB4R, LTF, LY6E, LY96, LYPD1, LYPLA1, LYRM4, MAD1L1, MAD2L1, MAFB, MAGED2, MAK, MAL, MAML3, MANSC1, MAP1A, MAP1LC3B2, MAP4K1, MAP7, MARCO, MAZ, MBOAT2, MCEMP1, MCL1, MCRIP1, MCTP1, MCTP2, MEFV, MEGF6, MEGF9, MERTK, MFGE8, MGAT5B, MICA, MICALL1, MICB, MIIP, MILR1, MIPEP, MIX23, MLH3, MME, MMP24, MMP8, MMP9, MNAT1, MNX1, MOS, MOV10, MPND, MPO, MPZL2, MRPL10, MRTFB, MRTO4, MS4A14, MS4A2, MS4A7, MSH2, MSRB2, MT1A, MT1G, MT2A, MTARC1, MTHFD2, MTMR3, MX1, MX2, MXD3, MYBPC3, MYO10, MYOF, MYOM2, MZT2A, N4BP2, NACC2, NAGA, NAMPT, NAP1L3, NAPRT, NAT1, NBPF10, NBPF20, NCF1, NCF2, NCF4, NDN, NDST1, NEDD4, NEDD4L, NEIL2, NELL2, NETO2, NEUROG3, NEXN, NFAM1, NFXL1, NHSL2, NLRC4, NLRP1, NLRP2, NMT2, NOD2, NOXA1, NQO2, NR1H3, NR2E1, NRN1, NSG1, NSUN7, NT5E, NTN3, NTNG2, NUDT16, NXF3, OAS1, OAS2, OAS3, OASL, ODAD3, ODF4, OLIG1, OLIG2, OLR1, OMG, OPLAH, OPRM1, OR1L8, OR2AG1, OR2B2, OR2T12, OR52D1, OR52K2, OR52N2, OR56B1, OR7G2, ORM1, OSBPL10, OSCAR, OSGIN1, OSM, OTOF, OTUD7B, OTX1, OVGP1, P2RX7, P2RY10, P2RY11, P2RY14, P2RY6, PACSIN1, PADI2, PADI4, PARP10, PARP12, PARP14, PARP15, PARP2, PARP9, PATJ, PBX4, PCGF3, PCGF5, PDCD2L, PDK1, PEAK3, PERM1, PEX11G, PFDN2, PFKFB2, PFKFB3, PGA3, PGLYRP1, PGS1, PHACTR1, PHLPP1, PHLPP2, PHOSPHO2, PI16, PI3, PIK3AP1, PIK3IP1, PIK3R5, PIWIL4, PLA2G4C, PLAGL1, PLAUR, PLB1, PLCL1, PLEKHB1, PLEKHG4, PLEKHN1, PLGLB2, PLIN4, PLPP2, PLSCR1, PLXNC1, PM20D1, PML, PMS1, PNMA3, PNPLA7, POFUT2, POLB, POLR1F, POLR2J3, PPAN, PPARGC1B, PPP1R13B, PPP1R3B, PRAG1, PRAMEF13, PRAMEF7, PRIM2, PRLR, PROK1, PROK2, PROP1, PRR11, PRR32, PRR7, PRRG4, PRSS33, PRXL2A, PSAT1, PSG3, PSG9, PSMB9, PSME1, PSME2, PSRC1, PSTPIP2, PTCHD4, PTGDR, PTGDR2, PTGIR, PTGS2, PTPN18, PTPN2, PTPN20, PTPRJ, PTPRR, PTPRU, PURA, PVRIG, PXDN, PYROXD2, QKI, QTRT1, RAB11FIP5, RAB20, RAB3D, RAB40B, RAB6B, RABL2A, RADX, RALGAPA2, RALGPS2, RAMP2, RAPGEFL1, RAPSN, RASGRP2, RASSF1, RBCK1, RBMX2, RCAN2, RCAN3, RDH13, RELT, REM2, REPS2, RETN, RETREG1, RFK, RFPL4A, RFTN2, RFX2, RGL4, RGPD1, RHBDF2, RHOBTB3, RHOH, RICTOR, RIGI, RIMS3, RIN1, RIOK1, RMI2, RNASE2, RNASE3, RND2, RNF13, RNF169, RNF180, RNF213, ROBO3, ROPN1L, RP2, RPAP1, RPGRIP1, RPH3A, RPL14, RPS6KA2, RRAS, RRBP1, RRM2B, RSAD2, RSPH9, RTP4, RWDD2B, RXRG, S100A1, S100A12, S100P, S1PR1, S1PR3, SAMD1, SAMD4A, SAMD8, SAMD9L, SAMHD1, SBNO2, SCD, SCIMP, SCML1, SCN9A, SCO2, SDR39U1, SDSL, SEC61A2, SECTM1, SELENOM, SELL, SEMA3F, SEMA4A, SEMA4G, SERPINA10, SERPINB7, SESN1, SESTD1, SFMBT2, SH2B2, SH2D3C, SH3GLB1, SH3KBP1, SH3YL1, SHISAL2A, SHKBP1, SHLD2, SHTN1, SIDT1, SIGLEC1, SIGLEC16, SIGLEC5, SIGLEC9, SIK1, SIPA1L1, SIPA1L2, SIRPB1, SIRPD, SIT1, SLAMF8, SLC11A1, SLC12A2, SLC13A3, SLC16A10, SLC16A2, SLC18A1, SLC22A16, SLC22A4, SLC25A29, SLC25A34, SLC25A4, SLC25A42, SLC26A8, SLC29A1, SLC29A2, SLC2A14, SLC2A5, SLC2A9, SLC30A1, SLC36A1, SLC38A1, SLC38A10, SLC41A1, SLC45A3, SLC46A2, SLC49A3, SLC4A7, SLC68A1, SLC6A12, SLC6A6, SLCO1B1, SLITRK4, SLPI, SMCO4, SMN1, SMPDL3A, SMYD2, SNAP47, SNX20, SNX29, SNX6, SOCS1, SOCS3, SOD2, SOFU1, SORT1, SOX8, SP110, SP140, SP6, SPATS2L, SPDL1, SPDYC, SPG21, SPIB, SPNS3, SPOCD1, SPRED1, SPTLC1, SQOR, SRBD1, SREBF2, SRPK1, SSPN, ST14, ST3GAL4, ST6GALNAC2, ST8SIA1, STAB1, STAP1, STARD8, STAT1, STAT2, STEAP4, STK3, STK40, STMN3, STOML1, STUM, STX11, STX2, SUCNR1, SUDS3, SUGP2, SULT1B1, SUMO4, SUPT3H, SUSD5, SV2A, SYN2, SYNJ2, SYNM, TAP1, TAP2, TBC1D19, TBC1D24, TBC1D3G, TBC1D3I, TBC1D4, TBKBP1, TBX19, TC2N, TCEA3, TCF7, TCF7L2, TCN1, TCN2, TDP2, TDRD9, TECPR2, TELO2, TESPA1, TET2, TGFA, TGM3, THAP7, THBD, THEMIS, THNSL1, THOP1, TIAM1, TIFA, TIGIT, TIMM10, TJP2, TJP3, TK1, TKTL1, TLE1, TLE2, TLE3, TLR1, TLR2, TLR4, TLR5, TLR6, TLR7, TMC4, TMEM119, TMEM121B, TMEM140, TMEM144, TMEM14A, TMEM156, TMEM158, TMEM164, TMEM169, TMEM176A, TMEM176B, TMEM204, TMEM255A, TMEM263, TMEM267, TMEM268, TMEM45B, TMEM50B, TMEM51, TMEM88, TMPRSS12, TMT1B, TMTC1, TNFAIP2, TNFAIP6, TNFRSF25, TNFRSF9, TNFSF10, TNFSF13, TNFSF13B, TNNI2, TNS3, TOM1, TOP2A, TOP6BL, TOX, TP53I11, TPM2, TPM4, TPST1, TRABD2A, TRAFD1, TRANK1, TRAT1, TREM1, TREML2, TRIM21, TRIM22, TRIM23, TRIM25, TRIM32, TRIM46, TRIM5, TRIM9, TRMU, TRPC1, TRPM4, TRPM6, TSC22D1, TSEN15, TSHZ2, TSHZ3, TSPAN2, TSPAN3, TSPAN4, TSPYL2, TSPYL6, TSR3, TTC7B, TUFT1, TUT1, TXK, TYMP, TYMS, UBE2C, UBE2L6, UBTD1, UCK2, UGT1A3, UNC5C, UNC93B1, UPB1, USB1, USF1, USP10, USP13, USP18, USP25, USP6, USP9Y, UST, UVSSA, VAMP5, VASP, VAX2, VNN1, VNN2, VPS9D1, VRK2, VSIG1, VSIG4, VSX2, VWA8, WARS1, WASHC2A, WDFY1, WDR27, WIPF1, WIPF2, WLS, WSB2, XAF1, XKR3, YKT6, ZBP1, ZC3H12B, ZCCHC2, ZDHHC1, ZDHHC19, ZFP14, ZFP30, ZFP37, ZFP82, ZFYVE1, ZIK1, ZMYND15, ZNF181, ZNF254, ZNF256, ZNF285, ZNF30, ZNF329, ZNF345, ZNF365, ZNF385A, ZNF416, ZNF429, ZNF438, ZNF503, ZNF516, ZNF525, ZNF532, ZNF540, ZNF567, ZNF573, ZNF589, ZNF624, ZNF683, ZNF684, ZNF768, ZNF804A, ZNF827, ZNF83, ZNF831, ZNG1E
Column: 13568_2025_1870_MOESM4_ESM.xlsx-turpuoise-Supplementary_Table_S4_TS4_Turpuoise_module_genes

Paper: PMC11953506
